Paper: PMC12179099
Source: Rummagene, which extracts columns of genes from supplementary tables. Genes are given as human symbols even where the study used another organism, and not in the table's order.

Column: fnmol-18-1588007.nxml-Table_4-Gene
Genes (7): RRAGA TSC1 ATG5 SQSTM1 CTSD TP53INP2 BCL2
